Gene lists read by software from the paper's tables and supplementary files (Rummagene). Names were converted to human gene symbols, whatever the organism studied; row order is not kept.

Genes (5): CPLX1 NPY NRXN1 SNAP25 STX1A
Column: 406_2010_Article_159.nxml--Unnamed_0
Caption: in the four brain regions in normoxic and hypoxic animals treated with clozapine (Table **3**)  “Clozapine”-induced effects in normoxic and hypoxic animals (empty = no effect)GenCPX1NPYNRXN1SNAP25STX1A

Genes (9): GAPDH NOS2 NRXN1 PTPRA PTPRN SLC32A1 SYN1 UPP1 VAMP2
Column: 406_2010_Article_159.nxml--CPU

Genes (21): ATF2 ATF4 ATP2A2 FERMT2 GAP43 GATA4 GRM2 ITPR1 MARK1 PKN1 PLD1 PPM1B PPP1CC PTP4A1 PTPRN2 RAB10 SACM1L SLC1A3 SLC1A6 SNAP25 STAT3
Column: 406_2010_Article_159.nxml--FR

Genes (33): ATF2 CALM2 CAP2 CAPN8 DLGAP2 DUSP1 FYN GAPDH GNAO1 MAPK14 MAPK3 MRPS7 NELL2 NPY NRXN1 PACSIN2 PIM3 PLAT PPP1R14C PTP4A2 PTPRD PTPRN PTPRN2 RAB3A SLC1A3 SLC6A12 SNAP25 SOD1 SQSTM1 SRC STK39 STX1A UPP1
Column: 406_2010_Article_159.nxml--PAR

Genes (5): GEN1 NPY NRXN1 SNAP25 STX1A
Column: 406_2010_Article_159.nxml--Unnamed_5; 406_2010_Article_159.nxml--Hypoxic

Genes (39): ADCY3 ADCY6 ATP2A2 AURKA CAPN2 CAPN6 CASQ2 GABRG3 GADD45A GATA4 GPSM1 GRM8 ITPR3 MAPK15 NUP54 PLD2 PNOC PPM1G PPP1R10 PPP2R5B PPP4R1 PPP5C PRKCH PRKCZ RAB10 RGS3 SLC1A1 SLC1A6 SLC32A1 SLC6A12 SLC6A3 SMAGP SNAP25 SP1 SQSTM1 STAT3 TCF12 UPP1 VAMP1
Column: 406_2010_Article_159.nxml--Unnamed_6

Genes (12): BDNF GAP43 GNAO1 ID3 NPY NR2F2 NRXN3 PPP2R2C SLC17A7 STX1A SYN1 SYN2
Column: 406_2010_Article_159.nxml--Unnamed_7

Paper: PMC2965359
